Paper: PMC4842078
Gene lists read by software from the paper's tables and supplementary files (Rummagene). Names were converted to human gene symbols, whatever the organism studied; row order is not kept.

Column: MI2016-6591703.nxml--Name
Caption: other posttranslational modifications. HDACs functions may induce further epigenetic changes and alternative gene expression (**Table 4**)  HDACs involved in macrophage polarisation—HDAC1HDAC2HDAC3HDAC6HDAC7HDAC9SIRT1SIRT2SIRT6HDAC11
Genes (10): SIRT2, SIRT1, HDAC6, SIRT6, HDAC7, HDAC1, HDAC9, HDAC2, HDAC3, HDAC11
